Gene lists read by software from the paper's tables and supplementary files (Rummagene). Names were converted to human gene symbols, whatever the organism studied; row order is not kept.

Genes (11): CCR7, CD14, CD34, CD36, CD40, CD44, CD80, CD83, CD86, ICAM1, LAMP3
Column: v1.xml-Table_3-Unnamed_0

Paper: PMC4075167
